Paper: PMC2779988
Gene lists read by software from the paper's tables and supplementary files (Rummagene). Names were converted to human gene symbols, whatever the organism studied; row order is not kept.

Column: age0040-0832.nxml--List_of_the_most_promising_candidate_genes_and_number_of_independent_studies_by_approach
Caption: loci were associated with organ morphology, development of reproductive system and amino acid metabolism (**Table 2**)  The most promising candidate genes found by matching data sets from independent studies and their in silico analysis (level of expression in lactating mouse mammary gland, genetic variability in cattle and their functions)GeneAssociated with milk productionABCG2ATP2B2B4GALT1BTN1A1CSN1S1CSN1S2CSN2CSN3DGAT1EGFGHRID2LALBALEPLGBMFGE8NME1PRLPTHLHSTAT5AXDHAssociated with mastitis resistanceACTBC5AR1CD14ETS2FEZF2IFNGIL1BIL6IL8IL8RALBPPTGS1SAA3TLR-2TLR-4TNFAssociated with milk production and mastitis resistanceACLYBoLA-DRB3CCL2KCNK1LTFRORATP53
Genes (38): ABCG2 ACLY ACTB ATP2B2 B4GALT1 BTN1A1 C5AR1 CCL2 CD14 CSN1S1 CSN2 CSN3 CXCL8 DGAT1 EGF ETS2 FEZF2 GHR ID2 IFNG IL1B IL6 KCNK1 LALBA LBP LEP LTF MFGE8 NME1 PRL PTGS1 PTHLH RORA STAT5A TLR4 TNF TP53 XDH
